Gene lists read by software from the paper's tables and supplementary files (Rummagene). Names were converted to human gene symbols, whatever the organism studied; row order is not kept.

Genes (6): CCN1, CCN2, CCN3, CCN4, CCN5, CCN6
Column: curroncol-28-00417.nxml--Proteins
Caption: with several cancer risk factors. Chronic inflammation is a major risk factor [10,33] (see **Table 1**)  The numerous proteins and pathways implicated in breast cancer facilitated by CCN proteinCCN1ProliferationMetastasisTumor InhibitionCCN2Tumor inhibitionCCN3CCN4CCN5CCN6

Paper: PMC8700172
